Paper: PMC8261504 (part 24 of 183)
Source: Rummagene, which extracts columns of genes from supplementary tables. Genes are given as human symbols even where the study used another organism, and not in the table's order.

Column: ADVS-8-2101458-s013.xlsx-S_Table_8_3_GSE21032-Unnamed_36
Caption: Supporting Table 8.3  Click here for additional data file
Genes (2124): A2M, AADAC, ABAT, ABCA1, ABCB1, ABCB8, ABCC4, ABCD1, ABCF1, ABCG1, ABCG8, ABHD12, ABHD8, ABL1, ACACB, ACADSB, ACER1, ACHE, ACKR5, ACO1, ACOT6, ACP3, ACP5, ACSBG1, ACSL5, ACSM5, ACTA2, ACTG1, ACTN1, ACTN3, ACYP1, ADAM8, ADAMTS14, ADAMTS2, ADAMTS7, ADCY3, ADCYAP1, ADD3, ADGRE1, ADGRF1, ADH1A, ADM, ADORA2A, ADORA2B, ADPRM, ADRA2A, ADRB1, ADSL, AEN, AGAP2, AGO1, AGO2, AGPAT3, AGRN, AGT, AGTR1, AHI1, AHNAK, AIF1, AKAP11, AKAP12, AKAP5, AKAP6, AKAP9, AKT1, AKT2, AKTIP, ALAS1, ALB, ALCAM, ALDH2, ALDH3A2, ALDH3B1, ALDH5A1, ALDH7A1, ALDOA, ALG2, ALKAL1, ALOX12, ALX1, AMACR, AMPD1, AMPD2, ANAPC16, ANGPT1, ANK3, ANKRA2, ANKRD1, ANKRD22, ANKRD36B, ANXA2, ANXA5, AP1B1, AP2A1, AP2A2, AP2B1, AP2S1, AP3S1, APBA2, APC, APLNR, APOC1, APOL4, APOLD1, APP, AQP4, AR, ARAP2, AREG, ARF1, ARFGAP1, ARHGAP30, ARHGAP35, ARHGAP4, ARHGAP9, ARHGDIA, ARHGEF18, ARHGEF25, ARHGEF6, ARHGEF9, ARID1B, ARID3A, ARIH1, ARK2N, ARL4C, ARL5A, ARPC3, ARRB1, ARSB, ARSI, ARSK, ARTN, ASAH1, ASAP1, ASB15, ASB8, ASS1, ASXL1, ASXL2, ATF1, ATF3, ATIC, ATM, ATOH8, ATOX1, ATP10A, ATP11A, ATP11B, ATP1A3, ATP2A2, ATP2B1, ATP2B3, ATP5F1C, ATP5MG, ATP6V0A2, ATP6V0C, ATP6V0D2, ATP6V0E2, ATP6V1A, ATP7A, ATP8A1, ATP9B, ATRN, ATXN7L1, AURKA, AVP, AVPI1, B2M, B3GALT4, B3GNT5, B4GALT1, B4GALT2, B4GALT6, BABAM2, BAG2, BAK1, BANF1, BAP1, BARD1, BASP1, BAZ1B, BBC3, BCL10, BCL2, BCL2A1, BCL2L1, BCL6, BCL7B, BCR, BDH1, BDNF, BET1, BEX2, BGN, BHLHE40, BID, BIN1, BIRC3, BLNK, BLVRB, BMP4, BMPR1A, BMPR2, BMS1, BNIP3, BNIP3L, BPGM, BPTF, BRAF, BRK1, BROX, BRWD1, BTG1, BTG2, BTN3A3, BTRC, BUB1, C14orf132, C1QBP, C1QC, C1QL1, C1QTNF6, C1QTNF8, C1QTNF9B, C2CD2, C3, C3AR1, C5orf15, C6, C6orf15, C8A, CA12, CAB39L, CACNA1C, CACNB3, CADM1, CALM2, CALU, CAMK4, CAMP, CANX, CARM1, CARS1, CASP3, CASP6, CASP7, CASP9, CAV1, CBLB, CBS, CBX2, CBX4, CBX5, CCDC190, CCDC68, CCL13, CCL15, CCL2, CCL5, CCL7, CCM2L, CCN1, CCN5, CCNA2, CCNB1, CCNB2, CCND1, CCND3, CCNE1, CCNG1, CCNI, CCR2, CCR6, CCT6A, CCT8, CD151, CD160, CD164, CD200, CD22, CD226, CD24, CD27, CD28, CD36, CD38, CD4, CD40, CD44, CD7, CD72, CD74, CD79A, CD79B, CD81, CD99, CDC14B, CDC23, CDC25B, CDC27, CDC42, CDC42EP2, CDC42EP4, CDC45, CDC7, CDCA2, CDCA7L, CDH11, CDH2, CDH26, CDH3, CDH5, CDH8, CDK1, CDK13, CDK2, CDK4, CDK5, CDK8, CDKN1A, CDKN1B, CDKN1C, CDKN2A, CDKN3, CDX1, CDX2, CEACAM1, CEBPA, CEBPB, CEBPD, CEBPG, CELF4, CEMIP, CEP135, CEP55, CERS5, CETN2, CFH, CFHR1, CFTR, CGA, CGREF1, CHAF1A, CHAF1B, CHAT, CHCT1, CHD1, CHD7, CHI3L1, CHMP2B, CHN1, CHRNA3, CHRNB3, CHST12, CIAO1, CIAO2A, CILP, CIRBP, CITED2, CKB, CKS1B, CKS2, CLASP2, CLDN15, CLDN3, CLDN9, CLEC10A, CLEC18A, CLIC4, CLN3, CLSPN, CLTB, CLU, CMBL, CMTR1, CNOT4, CNTF, CNTN2, COA3, COL11A2, COL13A1, COL17A1, COL18A1, COL2A1, COL3A1, COL4A2, COL4A4, COL5A1, COL5A2, COL8A2, COL9A1, COP1, COPZ1, COQ3, CORO1A, COTL1, COX7A2L, COXFA4L3, CPEB1, CPLX2, CPM, CPOX, CPZ, CR2, CRABP1, CREB1, CREBBP, CREG1, CREM, CRKL, CRTAP, CRYAB, CRYBB2, CSE1L, CSF1, CSNK1A1, CSRNP2, CSTF1, CTLA4, CTNND1, CTNS, CTPS1, CTSG, CTSH, CTSK, CTSL, CTSS, CUBN, CWC27, CX3CL1, CXADR, CXCL1, CXCL10, CXCL11, CXCL12, CXCL17, CXCL2, CXCL6, CXCL8, CXCL9, CXCR3, CXXC1, CYB561, CYC1, CYP11B2, CYP19A1, CYP1A2, CYP24A1, CYP2C18, CYP2C9, CYP2J2, CYP3A7, CYP4A11, CYP51A1, CYTH1, CYYR1, DAB2, DAG1, DAPK1, DBF4, DBNL, DBP, DCLRE1C, DCN, DCP1A, DCTD, DCUN1D4, DDB2, DDC, DDI2, DDIT4, DDIT4L, DDT, DDX41, DDX6, DEF6, DEFA4, DEFB107B, DEFB125, DENND1B, DENND2B, DENND5A, DES, DFFA, DGAT1, DGKG, DGKH, DGUOK, DHPS, DHRS7, DKC1, DKK1, DLG1, DLG5, DLGAP5, DLK1, DLX6, DMD, DMWD, DNAJB2, DNAJB6, DNAJC10, DNAJC17, DNAJC6, DNAJC9, DNALI1, DNM2, DNPEP, DOHH, DOK4, DONSON, DPEP1, DPP4, DRAP1, DRC3, DSCC1, DST, DTL, DTX1, DTYMK, DUSP10, DUSP14, DUSP15, DUSP22, DUSP5, DUSP6, DUT, DVL1, DVL2, DYNLL1, DYRK1A, E2F5, EBF1, ECH1, ECHDC2, ECHDC3, EDF1, EEF2, EEIG1, EGFR, EGR1, EGR2, EHD1, EHHADH, EID1, EIF2AK2, EIF2AK3, EIF2S2, EIF4A3, EIF4E, ELAPOR1, ELF2, ELF5, ELK1, ELMO1, ELOVL2, ELOVL4, ELP2, EMC4, EMC6, EMID1, EMP1, EMP3, ENAH, ENDOD1, ENO1, ENPEP, ENTPD1, EOMES, EPB41L3, EPB41L4A, EPB41L4B, EPB41L5, EPHA2, EPHB2, EPHB3, EPHX1, EPM2AIP1, ERCC1, ERCC5, ERCC6, ERCC6L, ERI1, ERO1A, ESD, ETFDH, ETNK1, ETNK2, ETS1, ETS2, ETV1, ETV7, EVI5, EVX2, EXD2, EXOC3, EXOSC4, EXTL3, EYA2, F3, F7, FABP4, FAF1, FAH, FAHD2A, FAM107B, FAM111B, FAM171A1, FAM20C, FAM3B, FAN1, FANCI, FASLG, FASN, FAT4, FAU, FBL, FBLIM1, FBN1, FBN2, FBXL16, FBXL2, FBXO21, FBXO41, FBXW10B, FBXW8, FCER1G, FCGRT, FCMR, FDFT1, FEN1, FER1L6, FERMT3, FGD1, FGF17, FGF19, FGF2, FGF20, FGF3, FGF4, FGF6, FGF7, FGF9, FGFR1, FGFRL1, FGL1, FHIT, FHL1, FHL2, FIRRM, FKBP1A, FKBP5, FLI1, FLT1, FMOD, FN1, FNDC3A, FOSB, FOSL1, FOXA1, FOXM1, FOXO4, FPR1, FRMD4B, FRMD8, FRS2, FTMT, FUCA1, FUCA2, FUT5, FYN, FZD1, FZD10, FZD2, FZD4, FZD7, G6PC2, G6PD, GABARAPL1, GABRA1, GABRP, GABRR1, GADD45A, GADD45G, GAPDH, GARIN3, GART, GAS1, GAS2, GAST, GATA1, GATA2, GBP1, GBX2, GC, GCDH, GCG, GCGR, GCNT1, GDF10, GDI2, GFI1, GFPT2, GGA1, GGT1, GHRL, GID4, GINS2, GINS3, GINS4, GIPC1, GJA1, GJB3, GLP1R, GLS, GLT8D1, GLUD2, GLUL, GLYR1, GM2A, GMDS, GMNN, GMPR, GNA13, GNA15, GNAI1, GNAI2, GNAL, GNB1, GNB2, GNB3, GNB4, GNE, GNG11, GNG12, GNG2, GNG4, GNG5, GNG8, GNL3, GNS, GOLGA1, GOLPH3L, GOLT1B, GORASP2, GOSR2, GPD1, GPI, GPM6A, GPR171, GPR18, GPX2, GRAMD1C, GRB10, GRB2, GREB1, GRIA1, GRINA, GRM6, GRSF1, GSDMB, GSDME, GSPT1, GSPT2, GSR, GSTA1, GSTA4, GSTK1, GSTM1, GTF2A2, GTF2E2, GTF2F1, GTF2H2, GTF2H4, GTPBP1, GUCY1A1, GYPC, GZMB, H1-0, H1-10, H1-7, H2AC6, H2AZ1, H2AZ2, H2BC14, H2BC21, H2BC9, H3-3A, H4C5, H4C9, HACD1, HADH, HAGHL, HAUS6, HBEGF, HBG1, HBP1, HBZ, HCCS, HCFC1, HCLS1, HDAC10, HDAC3, HDAC6, HELZ, HELZ2, HEPH, HEY2, HGD, HIBCH, HIC2, HINT1, HINT3, HIP1, HIPK2, HLA-B, HLA-DPA1, HLA-DPB1, HLA-DQA1, HLA-DRB4, HLA-E, HMCES, HMGB2, HMGCS1, HMGCS2, HMGN3, HMGXB4, HMOX1, HNMT, HNRNPA0, HNRNPA1, HNRNPA2B1, HNRNPD, HNRNPF, HNRNPH1, HNRNPU, HOPX, HOXA1, HOXB3, HOXB6, HP1BP3, HRAS, HRH1, HS3ST3B1, HSD17B12, HSD17B6, HSP90AB1, HSPA1A, HSPA2, HSPA4L, HSPA8, HSPG2, HTATIP2, HTR1B, HTR2B, HTR4, HYAL1, HYOU1, HYPK, ICAM1, ICAM2, ID3, IDE, IDH2, IDH3A, IDUA, IER3, IFI30, IFI35, IFI44L, IFIH1, IFIT1, IFIT2, IFITM1, IFNA10, IFNA14, IFNAR1, IFNAR2, IFNB1, IFNE, IFNG, IFNGR1, IFNGR2, IFRD1, IFT52, IGF1, IGF2, IGFBP3, IGFBP7, IGSF1, IKBKB, IKZF3, IL10, IL11, IL12A, IL13RA1, IL13RA2, IL15, IL18, IL18R1, IL1B, IL1RAP, IL2, IL24, IL27RA, IL2RA, IL36A, IL36R, IL40, IL4R, IL5, IL6, IMPDH2, INCENP, INMT, INPP1, INPPL1, INSM1, IQCH, IQGAP1, IQSEC1, IRAK2, IREB2, IRF1, IRF2, IRF2BPL, IRF3, IRF4, IRF7, IRF9, IRGM, IRS1, IRS2, IRX3, ISG15, ISL1, ISLR, ITGA11, ITGA2B, ITGA6, ITGAL, ITGAX, ITGB1, ITGB2, ITGB3, ITGB5, ITGB7, ITK, ITM2A, ITPA, ITPKA, ITPKB, ITPKC, ITPR1, IZUMO4, JAG1, JAG2, JAK1, JAK2, JAM2, JAZF1, JCHAIN, JMJD1C, JOSD1, JUNB, JUND, JUP, KAT2A, KAT2B, KAT5, KCNA1, KCNF1, KCNG4, KCNH2, KCNJ16, KCNJ5, KCNJ9, KCNK2, KCNQ2, KCNT2, KCNU1, KCP, KDELR2, KDM5A, KDR, KHDRBS1, KHDRBS3, KIF15, KIF16B, KIF17, KIF2C, KIF4A, KIF4B, KIF5B, KIF5C, KIFC1, KITLG, KLF1, KLF3, KLHL21, KLHL6, KLK15, KLK7, KLRC2, KLRF1, KMO, KNG1, KPNA1, KRAS, KRT13, KRT14, KRT16, KRT18, KRT7, KRT72, KXD1, KYAT3, KYNU, LAMB1, LAMP2, LAPTM4B, LBX2, LCMT1, LCP1, LCP2, LDAH, LDHD, LDLR, LEPR, LFNG, LGALS1, LGALS14, LGALS3BP, LHFPL6, LHX2, LIFR, LIG1, LIG3, LILRB1, LLGL2, LMAN1, LMNA, LMNB1, LMO2, LONRF3, LPCAT4, LPIN1, LPL, LPP, LRMDA, LRP1, LRP4, LRRC23, LSM2, LTB, LTF, LTK, LY6D, LY75, LY9, LY96, LYN, MACROD2, MAF, MAFB, MAFF, MAGEA11, MAGOH, MAMDC2, MAP10, MAP1B, MAP1LC3A, MAP2K1, MAP2K3, MAP2K4, MAP2K6, MAP2K7, MAP3K1, MAP3K2, MAP3K5, MAP3K7, MAP4K1, MAP4K4, MAP6, MAP7, MAPK1, MAPK10, MAPK12, MAPK3, MAPK6, MAPK8, MAPK9, MAPKAP1, MAPKAPK3, MAPRE1, MARCKS, MARCKSL1, MARK3, MAST1, MAT1A, MAT2A, MBD1, MBNL2, MCC, MCF2L, MCL1, MCM2, MCM4, MCM8, MCTP1, MDH1, MDM2, MED21, MED6, MED7, MED8, MEDAG, MEF2A, MEF2C, MELK, MELTF, MFAP2, MGAT3, MGP, MICU1, MINK1, MIS18BP1, MITF, MKI67, MLLT11, MME, MMP1, MMP2, MMRN1, MMUT, MOB1B, MPHOSPH6, MPO, MPPED1, MPPED2, MPRIP, MPV17, MRE11, MRPL38, MRPL40, MS4A4A, MS4A6A, MSH5, MSMO1, MT-ATP6, MT-ND3, MT-ND6, MT1A, MT1X, MTCH2, MTDH, MTHFD2, MTMR7, MTOR, MTSS1, MUC20, MUC4, MVD, MX1, MXI1, MYADM, MYB, MYBL2, MYEF2, MYL11, MYLK, MYO10, MYO5B, N4BP1, N4BP2L2, NACA, NAMPT, NANOG, NAP1L1, NBEA, NCAM1, NCAPD2, NCAPH, NCDN, NCK1, NCOA2, NCOR2, NCR2, NDC80, NDRG1, NDUFA1, NDUFB7, NDUFS2, NDUFS3, NECTIN3, NEFL, NEK2, NEK4, NELFE, NELL1, NELL2, NEO1, NET1, NEU1, NF1, NF2, NFAT5, NFATC2, NFATC2IP, NFATC4, NFE2L1, NFE2L2, NFKB1, NFKB2, NFKBIA, NFYA, NFYC, NGEF, NGFR, NIBAN2, NID2, NINJ1, NKG7, NKX2-1, NLRP1, NLRP10, NMB, NME1, NME2, NME4, NMI, NNMT, NNT, NOD2, NOL3, NOMO1, NOS1, NOS3, NOXRED1, NPAT, NPEPPS, NPR1, NPY1R, NR0B1, NR1D1, NR1D2, NR3C1, NR4A1, NR4A2, NRCAM, NRG2, NRIP1, NSD2, NSG1, NSUN6, NT5DC3, NTAN1, NTRK1, NUCLEOLIN, NUF2, NUMA1, NUP42, NUP62, NUP85, NXT2, OAS2, OASL, OCRL, ODAM, ODC1, OLFM1, OLFM2, OLFML3, OMD, OMG, OR11L1, OR5AR1, OR7G1, ORC2, ORC3, ORC4, OSBP2, OSBPL2, OSR1, OSTF1, OTUD5, OXLD1, P2RX5, P3H1, P4HA1, PACSIN1, PAFAH1B1, PAK4, PAK5, PALM3, PARD3, PARL, PARP15, PARP2, PATL2, PAX2, PBX3, PCARE, PCDH20, PCDH9, PCDHB4, PCDHGA11, PCDHGC5, PCGF5, PCLAF, PDCD4, PDE10A, PDE1B, PDE4A, PDE4C, PDE4DIP, PDGFRA, PDK4, PDLIM3, PDLIM5, PDP2, PDPK1, PEX11A, PEX16, PEX5, PF4, PFDN5, PFKFB4, PGAM1, PGK1, PHF1, PHF11, PHF8, PHKA2, PHLDA1, PHYH, PI4K2B, PIAS2, PIAS3, PIDD1, PIEZO2, PIGC, PIGF, PIGR, PIK3C2A, PIK3C2B, PIK3CA, PIK3CB, PIK3CD, PIK3CG, PIK3R1, PIK3R2, PIK3R3, PIK3R5, PIMREG, PIP5K1A, PITPNB, PITX3, PKM, PKMYT1, PKP2, PLA2G12B, PLA2G2D, PLA2G2E, PLA2G4A, PLA2G4E, PLA2G5, PLA2G7, PLAAT1, PLAAT4, PLAT, PLAU, PLCB2, PLCG1, PLD1, PLD3, PLD4, PLEC, PLEK, PLGRKT, PLIN1, PLIN2, PLK3, PLK4, PLOD2, PLPP1, PLPP3, PLTP, PLXNA1, PLXND1, PMF1, PMM2, PMP22, PMPCB, PNLIPRP2, PNP, PODXL2, POLA2, POLD2, POLE2, POLR1D, POLR2B, POLR2C, POLR2F, POLR2G, POLR2H, POLR2L, POLR3B, POLR3F, PON2, POPDC3, POR, POU3F3, PPARA, PPARD, PPCDC, PPFIBP1, PPID, PPL, PPM1A, PPM1D, PPM1G, PPP1CB, PPP1R15A, PPP1R35, PPP1R9A, PPP3CA, PPP3CB, PPP5C, PPP6C, PRCP, PRDM1, PRDX1, PRDX2, PRDX4, PRELID2, PRG2, PRIM1, PRKAA2, PRKACA, PRKACB, PRKAG1, PRKAR1B, PRKAR2A, PRKAR2B, PRKCA, PRKCD, PRKD3, PRKDC, PRKX, PRLR, PRMT5, PROCR, PROS1, PRP4K, PRR3, PRR5, PRRX2, PRSS2, PRTG, PRUNE1, PRX, PRXL2A, PSAP, PSAT1, PSD4, PSENEN, PSG6, PSMA2, PSMB10, PSMB2, PSMB3, PSMB6, PSMB7, PSMB9, PSMC1, PSMC2, PSMC3, PSMC4, PSMC5, PSMC6, PSMD1, PSMD2, PSMD3, PSMD4, PSME4, PSPH, PTBP3, PTEN, PTGER3, PTHLH, PTK2, PTK2B, PTPN11, PTPN12, PTPN21, PTPN22, PTPN3, PTPN6, PTPN7, PTPRZ1, PTTG1, PTTG2, PTX3, PUDP, PUM3, PXDN, PYCR1, PYGL, QSOX1, QTMAN, RAB18, RAB20, RAB2A, RAB2B, RAB31, RAB38, RAB3GAP1, RAB5B, RAB6A, RAB6B, RAC1, RACK1, RAD1, RAD17, RAD18, RAD51, RAD51AP1, RAD51B, RAD54L2, RAD9A, RAE1, RAF1, RALBP1, RALGDS, RAMP2, RANBP1, RAP1A, RAP1B, RAP2B, RAPGEF1, RARA, RARRES1, RARS1, RASAL2, RASGRF2, RASGRP1, RASGRP2, RASGRP3, RASSF2, RB1, RBBP4, RBBP8, RBCK1, RBM15, RBM47, RBM5, RBM7, RBMS1, RBMS3, RBP2, RCAN1, RCC1, RCN3, RCSD1, RECK, RECQL4, RELA, REPS1, REV3L, RFNG, RFT1, RGCC, RGL2, RGS14, RGS17, RGS2, RGS5, RGS7BP, RGS9BP, RHOA, RHOB, RHOBTB1, RHOBTB2, RNASE7, RNASEH2A, RNASET2, RNF10, RNF114, RNF19B, RNF24, RNMT, ROCK1, ROCK2, ROR2, RPA1, RPA2, RPA3, RPA4, RPL10L, RPL11, RPL13A, RPL23A, RPL24, RPL26L1, RPL27A, RPL29, RPL3, RPL32, RPL6, RPL8, RPLP0, RPN1, RPP30, RPS13, RPS19, RPS24, RPS27A, RPS6, RPS6KA1, RPS6KA2, RPS6KA3, RPS6KA4, RPS8, RPTOR, RRAD, RRAGD, RRAS2, RSU1, RTN1, RUMY2, RUNX1, RUNX2, RUNX3, RXRA, RXRG, RXYLT1, S100A16, S100A2, S100A4, S100A9, S100G, S1PR1, SAA1, SAMD4A, SAMD9, SAP30, SAP30L, SAT1, SATL1, SBF1, SBNO1, SBNO2, SC5D, SCAF11, SCARB2, SCG2, SCGB3A1, SCHIP1, SCN2B, SCP2, SCRN1, SCTR, SDC3, SDF2L1, SDHAF1, SEC23B, SEC24D, SELENOP, SEMA3C, SEMA4A, SENP6, SERBP1, SERINC1, SERPINA1, SERPINA10, SERPINB1, SERPINB4, SERPINB5, SERPINB6, SERPINB9, SERPINC1, SERPINE2, SERTAD2, SESN2, SETDB1, SF3A2, SF3B3, SFI1, SFRP2, SFTPB, SGCB, SGK1, SGO1, SGPP1, SH2B1, SH2D1A, SH3BP4, SH3GL1, SH3GL2, SH3GLB1, SH3YL1, SHB, SHBG, SHCBP1, SHCBP1L, SHE, SHH, SHISA3, SIDT2, SIKE1, SIRPA, SIX6, SKP1, SLBP, SLC10A6, SLC19A1, SLC19A2, SLC1A3, SLC1A4, SLC1A5, SLC24A5, SLC25A1, SLC25A24, SLC25A37, SLC25A4, SLC25A42, SLC25A5, SLC26A2, SLC29A1, SLC2A1, SLC2A10, SLC2A2, SLC2A4, SLC31A1, SLC31A2, SLC35B1, SLC38A1, SLC39A14, SLC43A1, SLC43A3, SLC4A1AP, SLC4A5, SLC5A6, SLC61A1, SLC67A1, SLC6A1, SLC6A2, SLC7A5, SLC7A6, SLC7A7, SLCO1B3, SLF2, SLIT2, SLITRK1, SLPI, SMAD2, SMAD4, SMAD5, SMARCA4, SMARCC1, SMARCD2, SMC2, SMC4, SMC5, SMC6, SMG1, SMO, SNAI1, SNCAIP, SND1, SNRNP200, SNRPD2, SNRPD3, SNRPF, SNX1, SNX19, SNX9, SORL1, SOS1, SOST, SOX11, SOX9, SP1, SPACA6, SPACA7, SPAG9, SPATA18, SPC24, SPHK1, SPHK2, SPI1, SPIC, SPINK7, SPINT2, SPON2, SPOP, SPP1, SPRR2F, SPSB2, SPSB4, SPTLC1, SQSTM1, SRC, SRD5A1, SREK1, SRF, SRM, SRRM2, SRSF1, SRSF10, SRSF11, SRSF2, SRSF3, SRSF5, SRSF6, SRSF7, SRSF9, SSBP1, SSR1, SSR3, ST14, ST3GAL1, ST3GAL4, ST3GAL5, ST6GAL1, ST6GALNAC6, STAG1, STAG2, STAG3, STARD13, STARD3, STAT3, STAT5A, STC1, STEAP1, STK11IP, STK38, STK38L, STK4, STOM, STRN, STUB1, STX16, STX3, STXBP1, STXBP2, SUCLG1, SUFU, SULF1, SULT1B1, SUN2, SYCN, SYCP2, SYK, SYNCRIP, SYNDIG1L, SYNE3, SYNGR1, SYNJ1, SYT1, SYTL3, TAB3, TAF1C, TAF5, TAGLN, TAGLN2, TAOK3, TAPBP, TARS1, TBC1D16, TBC1D4, TBC1D5, TBC1D9, TBL1X, TBL1XR1, TBP, TBPL1, TBX3, TBXA2R, TCEA1, TCEA2, TCF19, TCF3, TCF4, TCF7, TCF7L2, TCIM, TCIRG1, TCP11, TDRKH, TDRP, TEC, TECR, TENT4A, TES, TEX12, TEX15, TF, TFAP2C, TFDP1, TFF3, TFG, TFPI, TFPI2, TFRC, TGFB1, TGFB1I1, TGFB2, TGFB3, TGFBR1, TGFBR2, TGIF1, TGM1, THBS1, THBS2, THOC1, THRA, TIE1, TIFA, TIMM17B, TIMM23, TIPARP, TJP1, TKFC, TKT, TLE1, TLE3, TLN1, TLR2, TLR5, TM4SF1, TM6SF2, TMCC1, TMEM106B, TMEM109, TMEM114, TMEM140, TMEM147, TMEM176B, TMEM38B, TMEM70, TMEM80, TMEM94, TMEM97, TMPO, TMPRSS6, TMX4, TNC, TNFAIP2, TNFAIP3, TNFRSF10B, TNFRSF12A, TNFRSF13C, TNFRSF18, TNFRSF1A, TNFSF11, TNFSF14, TNNC1, TNNI3, TNP2, TNS3, TOMM34, TOMM40, TOP2A, TOR4A, TP53, TP53INP1, TPBG, TPI1, TPM1, TPM3, TRADD, TRAF1, TRAF3IP2, TRAF5, TRAF6, TRAIP, TRANK1, TRIAP1, TRIB1, TRIB2, TRIB3, TRIM24, TRIM25, TRIM26, TRIM33, TRIP4, TRPC3, TSC2, TSC22D1, TSC22D3, TSHZ3, TSLP, TSPAN1, TSPAN31, TSPAN5, TSPAN7, TSPAN8, TSPO, TSPYL5, TSR1, TTC28, TUBA1A, TUBA4A, TUBB, TUBG2, TUFT1, TXK, TXNL4A, UBA6, UBB, UBE2D1, UBE2E3, UBE2G1, UBE2J1, UBE2L3, UBE2L6, UBE2M, UBE2N, UBE2T, UBE2V2, UCK2, UCP2, UGT1A1, UGT1A4, UGT2B15, UGT2B17, UGT2B4, UGT2B7, ULBP2, UNC13D, UNG, UPF3B, UQCRC2, USE1, USF1, USF3, USP1, USP14, USP18, USP22, USP3, USP34, UTY, UXT, VAMP2, VAMP8, VARS1, VCL, VCP, VDAC1, VDAC3, VDR, VEGFA, VEGFD, VPS35L, VPS4B, VRK2, VWA5A, WARS2, WDR4, WDR47, WDR91, WEE1, WIPF3, WNT7A, WSB1, WWOX, XCL1, XDH, XPC, XPNPEP1, XPO6, XRCC2, XRCC6, XYLT1, YBX1, YTHDC1, YWHAB, YWHAE, YWHAG, YWHAH, YWHAQ, YWHAZ, ZAP70, ZBED8L, ZBTB12, ZBTB18, ZBTB20, ZBTB8A, ZC3H12C, ZCCHC24, ZFP42, ZFPM1, ZFYVE26, ZMIZ1, ZMPSTE24, ZNF106, ZNF141, ZNF143, ZNF148, ZNF180, ZNF212, ZNF281, ZNF292, ZNF32, ZNF34, ZNF358, ZNF367, ZNF395, ZNF441, ZNF492, ZNF496, ZNF511, ZNF544, ZNF572, ZNF599, ZNF711, ZNF747, ZNF780B, ZRANB2, ZXDB, ZYX
